Paper: PMC9780070
Source: Rummagene, which extracts columns of genes from supplementary tables. Genes are given as human symbols even where the study used another organism, and not in the table's order.

Column: main.nxml--Targeted_gene
Caption: which blocks specific tumor suppressor genes from being expressed and results in breast carcinoma (**Table 3**)  A tabular representation of the miRNA expressions seen in the numerous distinct subtypes of breast cancer cellsITGA6SERTAD3SEMA6DERβ1TNKS1BP1, CPSF7, COL12A1LBRtumorprotein 53-induced nuclear protein 1MGAT5TG2CYP1A1SOS1CCNG2LRP6p27Kip1Neurokinin-1Receptor
Genes (9): CCNG2, CYP1A1, ITGA6, LBR, LRP6, MGAT5, SEMA6D, SERTAD3, SOS1
